Paper: PMC10637964
Gene lists read by software from the paper's tables and supplementary files (Rummagene). Names were converted to human gene symbols, whatever the organism studied; row order is not kept.

Column: main.nxml--Gene
Caption: for 45 s each comprised the PCR amplification conditions. GAPDH was an internal reference. **Table 2**  The primers of genesLYPD3ANLNMUC5BFOSL1GAPDH
Genes (5): FOSL1, GAPDH, LYPD3, ANLN, MUC5B
